Paper: PMC8261504 (part 131 of 183)
Source: Rummagene, which extracts columns of genes from supplementary tables. Genes are given as human symbols even where the study used another organism, and not in the table's order.

Column: ADVS-8-2101458-s006.xlsx-S_Table_8_1_TCGA-Unnamed_150
Caption: Supporting Table 8.1  Click here for additional data file
Genes (780): ABAT, ABCA2, ACOT9, ACOX2, ACRBP, ACSF2, ACSL4, ADGRD1, ADIRF, ADRA1B, ADRA1D, AGPAT2, AGPS, AHI1, AK2, AK4, AK5, AKR1B1, ALDH3A1, ALDH3A2, ALS2CL, AMPD1, ANGPT1, ANGPT2, ANGPTL2, ANK2, ANP32E, APBA1, APLP2, APOBEC3G, APOD, APPBP2, ARG1, ARGLU1, ARHGAP11B, ARHGAP26, ARL10, ARMC1, ARRDC3, ARX, ASAP1, ASB2, ASPM, ASS1, ATF4, ATP1A1, ATP2B1, ATP5ME, ATP5PO, ATP6V1C1, ATXN10, AUH, AVPI1, AZU1, B3GAT3, BAG2, BAG4, BARD1, BCL2, BCL6, BDH2, BEX1, BICD1, BID, BMP7, BRMS1, BUB1, C19orf12, C1QBP, C1R, C1orf115, C4BPA, C6orf132, C6orf136, CA10, CA4, CAB39, CABLES1, CACNA1F, CALB2, CAP1, CAPN6, CAPZA1, CAPZB, CASP4, CAV1, CAVIN1, CBFA2T3, CBX3, CCDC69, CCDC85B, CCDC87, CCL4, CCN2, CCNG1, CCR2, CCT5, CCT7, CD180, CD40, CD44, CD82, CDC20, CDC23, CDC6, CDCA7L, CDCA8, CDH12, CDK1, CDK14, CEACAM1, CEBPZ, CELSR2, CENPF, CENPN, CEP170, CEP170B, CES2, CFAP97, CHAF1A, CHCHD10, CHD1L, CHD2, CHGA, CHML, CHMP1A, CHN1, CKAP5, CLASP1, CLCA2, CLCN2, CLDN11, CLIC4, CLTC, CMAS, CMTM7, CNNM1, CNTF, COL13A1, COL4A1, COL4A2, COL4A5, COL6A2, COL8A1, COMMD10, COPB1, COQ9, COX15, CPAP, CPE, CPEB3, CPNE9, CRABP2, CRACDL, CREM, CRYAB, CSPP1, CSTB, CSTF3, CTR9, CTSC, CTSF, CTSV, CUX2, CX3CR1, CXCL12, CXCL14, CXCR3, CXCR4, CYB5A, CYB5R2, CYLD, CYP1B1, CYP27B1, CYP2F1, DAG1, DDO, DDX3X, DDX46, DDX50, DEPP1, DESI2, DET1, DHFR, DHX8, DIP2B, DKC1, DKK3, DMAC2L, DNAJB4, DNAJB5, DNALI1, DOCK11, DOCK2, DOCK4, DOCK9, DSP, DSTYK, DUSP1, DYNLL1, DYNLT1, EAF1, EBF3, ECHDC2, EDF1, EDN2, EFNA2, EFNA5, EIF3E, EIF4G1, EIF5A2, ELANE, ELF1, ELOA, ELOC, ELOVL7, ENDOD1, ENTPD7, ENTR1, EPC2, EPHA4, EPO, ERF, ERG, ERMP1, ESPL1, ETFA, ETV1, EXTL3, F7, FAM131A, FAM174A, FAM216A, FASN, FBLN1, FBLN2, FBXO32, FCGR2B, FDXR, FECH, FERMT1, FGD6, FGF17, FGFR4, FGL2, FKBP2, FLII, FMO2, FMOD, FOLR1, FOLR3, FOXC1, FOXF2, FRRS1, FSTL3, FUCA1, FXR1, FXR2, FYB1, FYN, FZD4, FZD5, G3BP1, GAP43, GAR1, GARIN3, GATAD2A, GATD3, GBE1, GC, GCLC, GDA, GDPD3, GEM, GEMIN2, GGT1, GH1, GHITM, GJB2, GLI2, GNAI2, GNG4, GNL2, GNPNAT1, GORASP2, GP1BB, GP5, GPAM, GPC3, GPR65, GRB10, GRB14, GREM1, GRINA, GRWD1, GSE1, GSPT1, GSTT1, GSTT4, GUCY2D, GZMH, H4C14, HACD4, HBG2, HCN4, HELLS, HERC3, HES1, HESX1, HEXIM2, HIF1A, HK2, HLA-DOA, HMGA2, HMGB1, HMGB2, HMGB3, HMGCS1, HMGN3, HMGN5, HMGXB4, HOMER2, HOMER3, HOXA3, HOXB13, HOXC9, HOXD9, HPSE, HS1BP3, HS6ST1, HSPA6, HSPA9, HTR5A, HVCN1, IARS1, ICAM2, IFI16, IFI44, IFI6, IFIH1, IFITM2, IGF2R, IGFBP7, IL1RAP, IL2RA, IMP3, INCENP, INS, INSM1, INSR, IPO8, IQGAP2, IRAG2, ISCA1, ISG15, ITGA6, ITGB7, ITK, ITM2A, IVNS1ABP, JAG1, JPH2, JPT1, JUN, KATNAL2, KATNB1, KAZN, KCNA1, KCNF1, KCNH1, KCNH8, KCNJ2, KCNQ5, KDM4B, KDM6A, KIF11, KIF5A, KLF13, KLF2, KLF7, KLF9, KLHL24, KMO, KPNA3, KPNA6, KRABD3, KRT5, KYAT1, KYNU, LAMP2, LEF1, LGALS9, LHPP, LIF, LRCH1, LRIG1, LRP1, LRRTM3, LTA, LTB, LUM, LYAR, MAB21L2, MAEA, MALL, MAN2A2, MAP3K8, MAP4K4, MAPK3, MAPK8, MAPT, MASP2, MBLAC2, MCM10, MCM7, MCTS1, MDM2, MED10, MEIS2, MELK, MFAP2, MGARP, MGST1, MIA3, MID1IP1, MIEF1, MLLT3, MMP1, MPZL1, MRPS14, MRS2, MSR1, MT1A, MTCP1, MTHFD1L, MTNAP1, MUS81, MYBL2, MYCN, MYH14, MYL7, MYNN, MYOCD, MYOD1, NAP1L3, NAT1, NDUFAB1, NDUFB1, NDUFB6, NECAP1, NEDD8, NELFE, NHERF1, NICOL1, NKX3-1, NME1-NME2, NMRK1, NOL6, NOS2, NOTCH3, NR3C1, NRCAM, NREP, NRSN1, NSG1, NSMCE2, NT5C, NUP37, NUP85, NUP93, NUPR1, NUTF2, NVL, NXPH4, NXT1, OGFOD3, OGFRL1, OGT, OPRPN, OR10A5, OR2H1, OR7C1, OSMR, PA2G4, PAH, PAK6, PAPSS1, PARVA, PAWR, PAX8, PBXIP1, PCBP2, PCGF5, PCK2, PCNA, PCSK5, PCSK6, PDE4B, PDE4DIP, PDGFA, PDK4, PDLIM1, PDLIM5, PDS5A, PDS5B, PDSS2, PDXDC1, PEX11G, PHF10, PHLDA2, PHLDB2, PI3, PICK1, PIGT, PIK3C3, PIK3CA, PIK3R1, PKIA, PKLR, PLA2G2D, PLA2R1, PLAUR, PLCL1, PLEC, PLEKHF2, PLK4, PLS3, PLXNB3, PNN, PNP, PNPLA2, PODXL, POLD1, POLE2, POLR1H, PPARG, PPAT, PPBP, PPIL1, PPM1M, PPP1R27, PPP2CB, PPRC1, PRDX2, PREB, PRG4, PRKACB, PRKCE, PRMT2, PROC, PRPF4, PRXL2B, PSG11, PSMA7, PSMC3, PSMC3IP, PSMD4, PSMD5, PSMD6, PTEN, PTGER1, PTH1R, PTN, PTPDC1, PTPN13, PTTG1, PXDN, PXDNL, PYY, RAB27A, RAB36, RAB3GAP1, RAB5A, RAB8B, RAC2, RACGAP1, RAD21, RAG2, RAI14, RALA, RAPGEF6, RASL10A, RBM14, RCHY1, RDM1, RELN, RETREG1, REXO4, RFC2, RFC3, RGL1, RGS20, RGS7BP, RHBDD3, RIMS3, RIN2, RIOK3, RNASE4, RNF114, RNF128, RNF144A, RNF145, RNF19B, RNF213, RORA, RPAIN, RPL10A, RPL22, RPL5, RPL8, RPS14, RPS6KA2, RPS6KA5, RRAGA, RRAGD, RRM1, RSPO2, S100A11, S1PR4, SAMSN1, SBNO1, SBSPON, SCN3B, SDC1, SEC23IP, SEL1L, SELP, SELPLG, SEMA3C, SERBP1, SERPINA3, SERPINB1, SERPINE1, SGCD, SGMS1, SGPL1, SH2D1A, SH3BP4, SH3KBP1, SHANK3, SHC3, SIAH2, SIK3, SKIC3, SKIL, SKP2, SLC10A1, SLC18A2, SLC1A4, SLC1A5, SLC20A1, SLC25A36, SLC25A4, SLC27A5, SLC37A3, SLC60A2, SLC6A6, SLCO1B3, SLCO3A1, SLPI, SLURP1, SMAD4, SMARCD1, SMC2, SMPDL3A, SMPDL3B, SNAPC2, SNRPE, SNRPG, SNRPN, SNX12, SOD2, SORBS3, SOS1, SOX17, SOX9, SPTBN1, SPTBN2, SRSF1, SRSF7, SSBP2, STARD3, STK40, STX7, SUCLG2, SYNGR2, SYT11, TANGO6, TCF4, TCP1, TDP1, TERF2, TEX2, TFAP2A, TGFB2, TGFB3, TGFBR1, TGFBR3, THEMIS2, TIMP4, TLE1, TLE4, TLN1, TMBIM6, TMEM63A, TMEM64, TMEM9B, TMPRSS6, TNFRSF21, TNIP2, TOLLIP, TOMM20, TOP2A, TPGS2, TPI1, TPM1, TRAF3, TRAF4, TREX1, TRIB2, TRIB3, TRMT61A, TSGA10, TSPAN31, TSPAN8, TSPYL5, TTBK2, TTC3, TTC9, TTF2, TTK, TUBA1A, TUBA1B, TUBA3C, TXNRD1, UBD, UBE2G2, UBXN2B, UCHL5, ULK1, UNC5C, UQCR11, UQCRQ, UROD, USH2A, USP51, UTP6, VAMP4, VDR, VEGFA, VIPR1, VPS37A, WDR41, WDR75, WIF1, WWP2, XAF1, XPO1, YBX3, YES1, ZBTB11, ZBTB3, ZDHHC17, ZFP36, ZFYVE21, ZIK1, ZNF217, ZNF229, ZNF248, ZNF281, ZNF384, ZNF395, ZNF529, ZNF560, ZNF580, ZNF638, ZNF704, ZNF804A, ZNF93, ZSCAN12

Column: ADVS-8-2101458-s006.xlsx-S_Table_8_1_TCGA-Unnamed_151
Caption: Supporting Table 8.1  Click here for additional data file
Genes (764): A4GALT, AAMDC, ABCA1, ABCA5, ABCB8, ABHD11, ABHD14A, ABRACL, ACKR3, ACOD1, ACOX1, ACSL1, ACTA1, ACTR1B, ADAM19, ADAM20, ADH1B, ADORA2A, ADRA1A, ADRA1B, ADSL, AEN, AGPAT3, AHCTF1, AHCY, AK2, AK3, AK4, AK5, AKAP5, AKAP7, ALCAM, ALDH3A1, ALDH4A1, ALDOB, ALOX5AP, AMD1, AMIGO2, AMMECR1, ANGPTL4, ANK2, ANK3, ANKRD50, ANO8, ANPEP, AP2A1, AP3D1, APOE, APOL6, APPBP2, AQP9, ARF5, ARHGAP29, ARID2, ARIH2, ARMCX2, ARPC3, ARPC4, ARPC5, ARSJ, ATAD2, ATF5, ATF7IP, ATG5, ATM, ATP11A, ATP2B1, ATP6V0A2, ATP6V1B2, ATP6V1D, ATP8A1, AURKB, AVIL, B3GALNT1, B3GAT3, BAG3, BAK1, BCL11B, BEX3, BIRC5, BIRC6, BLMH, BLTP1, BMP2K, BORA, BRCA2, BTLA, BUB1, BUB1B, C11orf86, C11orf87, C1R, C3, C3orf52, C4A, C7, CACNA1S, CAMK1, CAP2, CARD14, CASP6, CAV2, CBX4, CCDC138, CCL27, CCL3, CCL5, CCND1, CCNE1, CCR1, CCSER2, CD151, CD44, CD74, CD79B, CD81, CD93, CDC25A, CDC42BPA, CDC42EP3, CDC6, CDCA8, CDH11, CDH19, CDH8, CDK7, CDR2, CEBPB, CENPA, CENPU, CEP55, CFLAR, CHI3L2, CHMP4B, CHST1, CHST6, CIAPIN1, CIDEA, CISH, CITED4, CLEC3B, CLEC4E, CLIC1, CLIP3, CLPP, CLU, CLUL1, CMAS, CNP, CNTFR, CNTN1, COBLL1, COL1A1, COL4A1, COX8A, CPA5, CPEB2, CPN2, CPSF4L, CPXM2, CRABP2, CRIPT, CSNK2A2, CSPG5, CSRP2, CTNNA3, CTPS1, CXCL12, CYB5D2, CYP11B1, CYP1A1, CYP2A6, CYP2S1, CYP3A4, CYP3A43, DAB2, DBN1, DDX1, DEK, DEPDC1, DGAT2, DHCR7, DHX38, DIAPH2, DIO1, DKC1, DKK1, DLG4, DMXL2, DNAAF1, DNAH2, DNAJC10, DNAJC24, DNASE2, DOCK5, DOK5, DPF1, DPP3, DSP, DUSP5, DYNLT1, ECHS1, EFNB2, EGFR, EHD1, EIF2AK2, EIF4E, ELOC, ELP6, EMC4, EMG1, ENPP2, EPAS1, EPRS1, EPS8, ERFE, EVL, EWSR1, EXOC6B, EXPH5, F11R, FADS1, FAM107B, FAM153A, FAM222A, FASTK, FAT4, FBXL2, FBXO17, FBXO22, FBXW7, FEN1, FGF16, FGF6, FGFR1, FIGN, FJX1, FLG, FLNB, FLT1, FMO1, FMR1, FN1, FOXF1, FOXK2, FRMD3, FSCN1, FTH1, FTO, FZD7, FZR1, G3BP1, GALNT3, GBA1, GBA2, GCDH, GCLC, GDF1, GDF15, GDPD5, GEMIN5, GFPT1, GGCX, GIMAP5, GJA4, GLA, GLCCI1, GLIPR1L2, GMCL1, GMEB1, GNAQ, GNAS, GNG12, GNG5, GNRHR, GP5, GP6, GPAM, GPD1, GPLD1, GPM6A, GRIK2, GRM7, GTF2A1L, GUCY1B1, H1-0, H2AC6, H2AJ, HAAO, HAUS6, HBS1L, HCFC1, HCN2, HDLBP, HECA, HEXA, HID1, HIKESHI, HIP1, HLTF, HMGCS1, HMMR, HOXC11, HRG, HSD17B12, HSP90AA1, HSPA4, HSPA6, HSPB1, HTR6, HTRA2, HUNK, HUWE1, ID2, IFI16, IFI30, IFNGR1, IFNGR2, IFT20, IFT57, IGF2BP3, IGFBP5, IGFBP6, IL10RB, IL13RA1, IL18BP, IL1RN, IL6R, INHBA, INHBB, INO80D, INSM1, IRAG2, IRAK4, IRX3, ISG15, ISOC1, ITGB5, ITGBL1, ITPKA, IVNS1ABP, JAM3, JUNB, KCNG1, KCNK2, KCNN3, KDM1A, KDM1B, KHDRBS3, KIF11, KIF1A, KIF20A, KISS1, KLF3, KLF6, KLF7, KLK10, KLKB1, KPNA4, KRT10, KRT18, KRT71, L3MBTL1, LAMA5, LARS1, LDLR, LHFPL6, LHPP, LHX3, LILRA4, LIN28A, LIPG, LITAF, LMNTD1, LOXL1, LRCH3, LRIF1, LSM10, LSM14A, LSS, LTBP1, LTF, LUC7L3, LUM, LXN, M6PR, MADD, MAFF, MAP2K3, MAP3K3, MAPK11, MAPKAPK2, MARCKSL1, MBD4, MCF2L, MCM6, MCOLN2, MED13L, MED18, MED25, MEF2C, MEP1A, MGP, MGST1, MITF, MLKL, MMP16, MMP28, MOG, MOV10L1, MRPL33, MRPL35, MRPL36, MRPS26, MRPS28, MRPS35, MSX1, MT1E, MT1G, MT1X, MTRF1L, MX2, MYBL2, MYC, MYO15B, MYO1A, NAPRT, NARS2, NCAPH, NCBP3, NCKAP1, NCOA4, NDC80, NDRG4, NDUFA6, NDUFS1, NDUFV3, NEB, NELL1, NELL2, NEUROG1, NEXN, NFATC2IP, NFKBIZ, NGF, NHERF1, NKD2, NLRC4, NOMO1, NOP14, NOP58, NPC1, NR1D2, NR3C1, NR5A2, NRG1, NRP2, NTM, NUDT17, NUP107, NUP214, NUP85, OCRL, ODC1, OGG1, OGT, OLR1, OR1L3, OR2AG1, OR4S2, ORC6, OSMR, OXCT1, P2RX6, PAPOLA, PAPSS2, PARP1, PARP8, PATZ1, PAWR, PBLD, PBX2, PBX3, PCCB, PCOLCE2, PDE4A, PDGFC, PDIA5, PDK4, PDLIM5, PDYN, PDZK1IP1, PEDS1-UBE2V1, PERP, PFAS, PFN1, PGF, PGK1, PHACTR4, PHF2, PHF8, PICK1, PIK3CB, PIK3R2, PIK3R4, PIK3R5, PINK1, PIP5K1B, PITPNA, PKM, PLA2G2E, PLEK2, PLEKHO1, PLK4, PLPP1, PNCK, PNO1, POLD2, POLH, POLR1B, POLR3D, PON2, POP1, PPARG, PPIA, PPIF, PPM1F, PPP1R10, PPP1R7, PPP2CA, PRDX5, PRKACB, PRKAR2A, PRKCH, PRLHR, PROM1, PRPF39, PRRG4, PRSS22, PSMC4, PSMD12, PSMD2, PSMD5, PTGDR2, PTGES, PTGFR, PTGS1, PTK7, PTPN21, PTPRM, PTX3, PVALB, QPRT, QSOX2, RAB5C, RAB8A, RAD17, RANBP17, RANBP6, RANGRF, RAPGEF3, RB1, RBBP4, RBBP7, RBKS, RBM3, RCOR1, RDH12, REG1A, RELN, RER1, RFC3, RFTN1, RFX5, RGL4, RHOH, RIMBP3, RIMOC1, RIN2, RIPK4, RIT1, RNASEH2A, RNF122, RNF144B, RNF38, RNFT2, RORA, RPL14, RPL18, RPL9, RPS27, RPS27A, RPS6KA3, RRM2, RRP1B, RTN1, RUNX3, SAP30, SAR1A, SATB1, SCAMP1, SCG5, SCGN, SCRN1, SELE, SEMA3A, SEMA3C, SEMA4F, SERPINA1, SERPINB8, SERPINB9, SERPINE2, SETD5, SF3B1, SF3B3, SFPQ, SFTPA2, SGK3, SGPL1, SH3GLB1, SH3YL1, SHH, SHISA8, SHISAL1, SKA2, SLAMF8, SLC12A1, SLC12A2, SLC17A7, SLC1A6, SLC27A6, SLC28A3, SLC30A8, SLC39A14, SLC3A2, SLC40A1, SLC60A1, SLC6A15, SLC7A6, SLCO3A1, SLITRK4, SLURP1, SMAD7, SMARCA2, SMC3, SMIM8, SMNDC1, SNRNP70, SNTA1, SNX12, SOCS3, SON, SORL1, SOX6, SP3, SPAG1, SPTBN1, SQLE, SRSF11, SRSF4, SSBP2, SST, SSU72, ST3GAL3, ST8SIA1, STAB2, STK36, STX12, SUCLG1, SULT2B1, SUPT16H, SYT14, SYTL2, TAB1, TACSTD2, TAF11, TASOR2, TBC1D15, TBC1D8B, TCERG1L, TCF15, TCF7, TCIRG1, TCL1A, TCOF1, TDO2, TEAD3, TERF1, TESK1, TFAM, TFPI2, TGM2, TH, THSD1, TIA1, TIMM23, TLE1, TMED10, TMEM138, TMEM147, TMEM26, TMEM268, TMEM41A, TMEM54, TMEM62, TMEM87A, TMSB10, TMX1, TNFAIP6, TNFRSF10B, TNIP1, TNNT2, TNR, TOB1, TOE1, TOP3B, TPCN1, TPD52, TPI1, TPX2, TRADD, TREM2, TREX2, TRIM29, TRIM8, TSLIG3A, TUBB2A, U2AF2, UBE2C, UBE2L3, UBFD1, UBN2, UCP3, UGDH, USF2, USP20, UTP3, VAMP2, VAMP7, VDAC2, VEGFA, VGLL4, VMP1, WASL, WDR1, WDR12, WNT9A, XPO1, XRCC2, YWHAH, YY1, ZBTB38, ZFP90, ZMYND8, ZNF133, ZNF287, ZNF367, ZNF454, ZNF468, ZNF738, ZNF853, ZNF862, ZNG1A, ZYX

Column: ADVS-8-2101458-s006.xlsx-S_Table_8_1_TCGA-Unnamed_152
Caption: Supporting Table 8.1  Click here for additional data file
Genes (768): AAAS, AADAT, ABCD1, ACAA2, ACADM, ACOD1, ACSL5, ADCY4, ADD3, ADRA1A, ADRA1D, ADRA2A, AEBP1, AHSA1, AJUBA, AKR1C1, ALDH18A1, ALDH1A1, AMD1, AMOTL1, AMOTL2, ANAPC10, ANK2, ANPEP, AOAH, AOX1, APPL1, AQP11, AQR, ARGLU1, ARHGAP4, ARHGEF33, ARPC2, ASF1A, ASPN, ASTN2, ATAD3A, ATAT1, ATF3, ATG2B, ATIC, ATM, ATP1B1, ATP6V1G1, AXL, B3GALNT1, BACC1, BAMBI, BATF3, BAX, BAZ1A, BBLN, BBX, BCL2L11, BCOR, BEND6, BFSP1, BICC1, BICD1, BIRC5, BLMH, BRAF, BRD3OS, BTBD7, BTG2, BTN3A3, BUB1, BYSL, BZW2, C11orf71, C21orf91, C2CD4A, CACTIN, CALCR, CALCRL, CALML6, CAMK2B, CAMTA1, CARD10, CASKIN2, CASP1, CASQ2, CAST, CAT, CBFA2T3, CBX5, CCDC90B, CCL7, CCND1, CCNG2, CCNL1, CCPG1, CCT6B, CD1B, CD302, CD55, CD69, CD82, CDC25A, CDC25C, CDH6, CDK1, CDK13, CDPF1, CDS2, CENPA, CENPU, CEP70, CES5A, CFAP107, CFAP36, CFTR, CHAC1, CHI3L1, CHMP4A, CHN1, CHRNA3, CHRNA5, CHRNB2, CIRBP, CLCN5, CLEC16A, CLMP, CLPB, CNIH2, CNN2, CNN3, CNP, CNPY2, COL1A1, COPS6, COPZ1, COX6C, COXFA4L3, CPD, CPN1, CRADD, CREG2, CRLF3, CSGALNACT1, CSRP1, CST6, CSTB, CTCF, CTDP1, CTNNAL1, CXCL17, CXCL6, CXCL8, CYBRD1, CYP27A1, CYP4F3, CYP4X1, CYRIA, DAB2, DAPK3, DAXX, DBP, DCAF1, DCTN3, DCUN1D4, DDAH1, DDX18, DDX3Y, DEFB1, DHRS2, DLL1, DNAH3, DNAJA1, DNAJB9, DNAJC1, DNAJC12, DPF1, DPYSL2, DPYSL3, DRC7, DTL, DUSP6, DYRK3, ECM2, EEF1A1, EEF1B2, EGLN1, EGLN3, EIF3H, ELF1, ELK3, ELOVL6, EMC8, EMP3, EP400, EPAS1, EPB41L4B, EPHX2, EPM2AIP1, EPN3, EPSTI1, ERCC8, ERRFI1, EVX1, EXOSC10, EXOSC8, F3, F7, FAM110A, FAM114A1, FAM174B, FAM181B, FAM3A, FBXO5, FBXO6, FEN1, FERMT3, FERRY3, FEV, FGF10, FGFR4, FIRRM, FKBP4, FLI1, FN1, FNBP1L, FNDC11, FNDC3B, FOLH1, FOLR1, FOS, FOSB, FOXD1, FOXD4L4, FOXO1, FOXP1, FRMD6, FSTL1, FTH1, FUBP1, GABARAP, GABBR2, GABRE, GABRP, GALC, GALE, GALK2, GALNT11, GANAB, GBA2, GBA3, GBE1, GC, GCHFR, GCOM1, GDF10, GINS3, GJA1, GLOD4, GMPS, GNAQ, GNB1, GNB4, GNG7, GNL1, GNL2, GNL3L, GNMT, GOLGA8A, GP9, GPC3, GPD2, GPR149, GPR19, GPR88, GPT, GRAMD1A, GRN, GSDME, GSK3B, H1-2, H2AC16, H2AC19, H4C3, HABP2, HADH, HAUS5, HBEGF, HELLS, HEPH, HERC5, HLA-DQB1, HLA-F, HMGA2, HMMR, HMX1, HNRNPU, HOMER1, HOPX, HOXA10, HOXA13, HOXA5, HOXB13, HOXB2, HPCAL4, HSD17B4, HSP90AB1, HSPA2, HSPA4L, HTR2B, HTR2C, HTR7, HYOU1, ICOS, ID3, IDH3A, IDI1, IFI30, IFI35, IL15, IL16, IL1A, IL1R2, IL1RN, IL6, INPP1, ITGAL, ITGAV, ITGB3, ITIH2, ITPK1, IWS1, JAM3, JUN, KALRN, KBTBD6, KCNH1, KCNQ3, KCNRG, KDM5A, KHDC4, KIAA0930, KIF23, KIFC1, KIT, KLF9, KPNA2, KPNA5, KPNB1, KREMEN2, KRT23, KRT5, KRT8, LAMA1, LAMB1, LAMC2, LANCL2, LAPTM4B, LEMD1, LGALS12, LIMA1, LLGL2, LMLN, LPXN, LRIG3, LRP5, LRPPRC, LSM2, LSM5, LST1, LTBP1, LUC7L3, LY75, LY9, LY96, LYRM9, LYZ, MAB21L1, MACROD1, MAGED1, MAN2A2, MAP1A, MAP3K7, MAP4K5, MAP9, MAPK13, MAPRE1, MAST4, MBNL1, MBNL2, MCCC2, MCL1, MCM3, ME1, MECOM, MED12, MEN1, MEP1B, METTL17, METTL9, MFHAS1, MGAT4A, MNAT1, MORC3, MPO, MRPL15, MRPS15, MRPS18B, MRPS22, MS4A3, MSLN, MTDH, MTERF2, MTRF1L, MUC19, MVP, MXI1, MYC, NAA25, NAA30, NACA, NADK, NAV1, NBAS, NBL1, NBN, NCF4, NCLN, NCOA3, NCOA7, NCR1, NDRG2, NDUFB10, NDUFB4, NDUFS1, NDUFS2, NDUFV3, NEBL, NEMP1, NEURL2, NFIA, NFIC, NFKBIE, NFKBIZ, NME1, NOCT, NPAS1, NR2F2, NRAP, NRG4, NTAQ1, NTF4, NTRK3, NUCB1, NUDT5, NUFIP2, NUP214, NUP50, NUP54, NUP58, OAF, OCIAD1, OCLN, ODAM, OGA, OIP5, OLFM1, OLR1, OR1L1, OR6B2, PABPC1, PAG1, PAGE1, PANK2, PAPLN, PAPSS1, PAQR4, PARD6G, PARP4, PBK, PCDH12, PCOLCE, PCSK4, PDCD6, PDE4B, PDX1, PDZK1, PEX7, PGD, PGM3, PHACTR1, PHACTR2, PHLDA1, PIM1, PITPNA, PKM, PKMYT1, PLAAT4, PLAU, PLBD1, PLEKHA5, PLK1, PLXNA3, PLXND1, PMAIP1, PMEPA1, PML, POLE2, POLE3, POLG2, POLR2M, POLR3E, POR, PPDPF, PPFIA1, PPIF, PPM1H, PPM1L, PPP1R9A, PPP2CB, PPP2R5B, PRADC1, PRKCQ, PRKD3, PRKRIP1, PRNP, PROS1, PRR15, PRXL2A, PRXL2C, PSMC3, PSMC5, PSMD7, PSMD9, PTGER3, PTMA, PTP4A2, PTPRB, PXDN, PYCR3, QKI, QSER1, RAB10, RAB11FIP5, RAB1B, RAB29, RABAC1, RABGGTB, RACGAP1, RAMP1, RAMP3, RANBP17, RARA, RASAL2, RASGRP2, RASGRP3, RB1, RBFOX2, RBM18, RBM27, RBMS3, RBMY1A1, RECK, REG1B, RELN, RFC4, RFX7, RGCC, RGS16, RGS2, RHOF, RILPL2, RIPK1, RNASEH2A, RNF113A, RNF115, RNF13, RNF39, RNH1, RPA3, RPL10, RPL15, RPP30, RPP40, RPS6KA3, RPS7, RRAS, RRAS2, RRM1, RRM2, RSPO1, RUFY3, S100A9, S100PBP, SAMD11, SAMD9, SCFD1, SCLY, SCN2B, SCT, SCUBE3, SDC4, SDHB, SEC62, SELENBP1, SELENOP, SELP, SEMA7A, SERINC5, SERP1, SERPINE1, SH3GLB1, SHC2, SHFL, SHISA6, SHQ1, SIPA1, SIPA1L2, SKP1, SKP2, SLBP, SLC12A7, SLC1A1, SLC1A4, SLC1A7, SLC22A11, SLC22A2, SLC25A40, SLC49A4, SLC5A3, SLC6A13, SLCO4C1, SLIT3, SMC2, SMC6, SMPD1, SMU1, SMURF1, SNX2, SOX9, SPAG11B, SPATS2, SPCS1, SPO11, SPP1, SPR, SPRED2, SQOR, SRARP, SRM, SRRT, SRSF6, SRXN1, STC1, STEAP4, STMN2, SUB1, SUCLA2, SULT2B1, SUSD4, SUSD6, SV2B, SYCE2, TAF6, TAGAP, TBC1D1, TBC1D2, TBL1XR1, TBPL2, TCEA1, TCEAL1, TCF12, TCF7L1, TCF7L2, TFB2M, TFF3, TGIF1, THUMPD2, TIAL1, TIMM17A, TIMP3, TINAGL1, TLE1, TLE5, TLK1, TLR2, TLR7, TMEM126B, TMEM158, TMEM161B, TMEM248, TMEM267, TMEM268, TMEM53, TMX4, TNF, TNFRSF17, TNFRSF1A, TNFRSF1B, TNFSF13, TNKS2, TOMM34, TOP2A, TOR3A, TOX3, TP53BP2, TP53INP2, TP73, TPD52, TPD52L2, TPGS2, TRA2A, TRAF5, TRAK1, TREM2, TRIM32, TRIM44, TRIM73, TRIM8, TRIO, TRPC1, TSEN34, TSPAN5, TSPAN6, TSPO, TST, TTK, TUBAL3, UBC, UBE2D3, UBQLN1, UCHL5, UHRF1, UNG, UPF3B, USF3, USP11, USP9X, UTP6, UTS2R, UTY, VAMP8, VEGFC, VPS37C, WAC, WBP2, WDFY4, WDR4, WNT10A, WTAP, XBP1, YPEL5, YWHAQ, YY1, ZBTB20, ZBTB37, ZBTB38, ZDHHC23, ZFP36, ZFYVE26, ZIC5, ZKSCAN8, ZMYND11, ZNF18, ZNF200, ZNF226, ZNF318, ZNF395, ZNF768, ZNF804A, ZNHIT3, ZRANB2

Column: ADVS-8-2101458-s006.xlsx-S_Table_8_1_TCGA-Unnamed_153
Caption: Supporting Table 8.1  Click here for additional data file
Genes (763): A4GALT, AAAS, ABCG5, ABTB2, ACBD3, ACD, ACE2, ACOT9, ACP2, ACSS3, ACTR10, ACYP2, ADAM12, ADGRG6, ADGRL1, ADH6, ADIPOR2, ADO, AEBP2, AFF4, AFP, AGGF1, AGPAT4, AHSG, AIG1, AK4, AKAP13, ALCAM, ALDH1A1, ALOX12, ALX3, ANAPC13, ANAPC4, ANGPT1, ANGPTL1, ANGPTL5, ANKFY1, ANKRD1, ANP32A, AP1S2, AP2A2, APC, APH1B, APOBR, APOL6, APPL1, AQP1, ARAP2, AREL1, ARF4, ARHGAP33, ARHGEF19, ARHGEF9, ARL4C, ARMC7, ARNT2, ARX, ASF1B, ASH2L, ASL, ATCAY, ATG14, ATG5, ATIC, ATP10B, ATP11A, ATP1A1, ATP2B4, ATP2C2, ATP5F1A, ATP5IF1, ATP5PF, ATP6V1G1, AURKA, AZGP1, B4GALT1, B4GALT5, B9D1, BAG2, BCAT1, BCL2, BHLHE22, BKGD, BLCAP, BLK, BLNK, BLVRB, BMP8A, BMPR1B, BPHL, BSG, BTBD10, BUB3, BZW2, C12orf75, C19orf33, C1GALT1C1, C1S, C1orf174, C1orf210, CA4, CAMLG, CANX, CAP1, CAPN2, CAPN5, CCDC186, CCDC50, CCDC71, CCDC77, CCDC81, CCL11, CCL20, CCL5, CCL7, CCN2, CCNA1, CCNB1, CCNB2, CCND2, CCNE1, CCNG2, CCT6B, CD14, CD164, CD24, CD300A, CD3E, CD47, CD53, CD58, CDC27, CDC42EP3, CDC6, CDC7, CDH1, CDH17, CDH6, CDK14, CDK16, CDK2, CDKN1C, CDKN2C, CDKN3, CDR2, CEACAM5, CEBPB, CENPC, CENPE, CENPQ, CERK, CES3, CFB, CHAF1B, CHD2, CHPF2, CHPT1, CHST15, CHST2, CITED1, CITED2, CLDN14, CLEC12A, CLU, CNN3, COL18A1, COL2A1, COMTD1, CPA4, CPEB2, CPOX, CR1L, CSH2, CSN3, CSRNP2, CST4, CTNNA1, CTPS2, CTSL, CUL2, CXCL16, CXCR4, CYB5B, CYB5R1, CYLD, CYP4F12, CYP4V2, CYP7B1, DAAM1, DBP, DCAF4, DCP1A, DCTD, DCXR, DDX18, DDX51, DEAF1, DEGS2, DEK, DENND5A, DHCR24, DHFR, DMD, DNAJB6, DNAJC10, DNM3, DOCK2, DOCK8, DOLK, DOP1B, DPY19L1, ECE1, EFHD2, EFNA5, EFS, EGR2, EIF1AX, EIF3H, EIF4A3, EIF5, EIF5A, ELL2, ELOVL3, ELOVL6, ELOVL7, EMP1, EMX1, ENAH, ENDOD1, ENG, EOMES, EPB41L3, EPHA4, EPHX1, ERG28, ERGIC3, ESRP1, ETFA, ETNK1, F11, FADS1, FAM161A, FAM193A, FAM199X, FAM216B, FASN, FBN2, FBXO46, FBXO5, FBXO8, FBXW2, FBXW5, FCSK, FDFT1, FGF18, FGFR1OP2, FGFR2, FHAD1, FIG4, FILIP1L, FLT1, FNBP1, FRAS1, FUCA1, FYN, G3BP2, GALK2, GALNT7, GBF1, GDF11, GDPD2, GET1, GFPT2, GGCT, GHR, GINS3, GKN2, GLIPR1, GLIPR2, GLRX, GLS, GLYR1, GMIP, GMNN, GNG10, GNRHR, GOLGA8A, GOLIM4, GOLPH3L, GPR85, GPRASP2, GPS2, GTF2E2, GUCY1B1, GZMA, H2AC14, H2AZ1, H4C3, H6PD, HABP2, HBA2, HBB, HCAR2, HCFC1R1, HDAC4, HDDC2, HELLS, HHEX, HIP1R, HLA-E, HMGXB3, HMMR, HNRNPA2B1, HOXC10, HOXC5, HPCAL1, HPS4, HS2ST1, HSD17B7, HSPB2, HSPE1, HYOU1, IFI44L, IFI6, IFIT1, IFITM1, IFNL2, IGF1R, IGFBP1, IGFBP2, IGFBP4, IGSF6, INSIG1, INSM1, INTS6, IRF6, IRGQ, ITGA1, ITGA4, ITGAX, ITGB1, ITGB8, IVNS1ABP, JMJD1C, JUND, KARS1, KAT6B, KCNH2, KCNN4, KIAA1217, KIF21A, KIF22, KIF23, KIF2C, KIF3C, KLRK1, KPNA2, KPNB1, KPTN, KRAS, KRT6B, L1TD1, LAPTM5, LBR, LCA5, LCE1E, LGALS1, LGALS2, LGMN, LHX3, LILRB4, LMAN1, LMCD1, LMNB1, LNPEP, LRPAP1, LRRC45, LRRC4C, LRRFIP1, LUM, LY6G6D, LY6H, LYL1, MAD2L1, MAF, MAFG, MAN2A1, MAP1LC3A, MAP1LC3B, MAP2K1, MAP3K5, MAP4, MAPK1, MAPK7, MAPKAPK2, MAST3, MASTL, MAT2A, MAT2B, MBLAC1, MDFI, MECP2, MED8, MEGF10, MEIS2, MELTF, MET, MFAP2, MFAP5, MICAL2, MICB, MID1, MINDY2, MMP1, MNDA, MOB4, MOV10, MRPL2, MRPL57, MRPS15, MRPS33, MSI1, MST1R, MT1A, MT1X, MT2A, MTX2, MUC1, MYBPC1, MYH2, MYL1, MYLK, MYO1D, NAMPT, NCAM1, NCKAP5, NCR3, NDC1, NDEL1, NDUFB2, NEB, NECTIN1, NEDD4, NEGR1, NEK2, NENF, NET1, NFKB2, NHLRC3, NMT1, NOS3, NPHP3, NPS, NPW, NQO1, NR2F2, NR3C2, NRIP1, NSMCE4A, NT5C3A, NUCKS1, NUCLEOLIN, NUDT3, NUP58, OCA2, ODC1, OGFR, OGN, OGT, OR1J2, OR5D18, OR6B3, ORC6, OSMR, OTUD3, OXA1L, OXR1, P2RX4, P2RY10, P3H2, P3H4, PABPC1, PABPN1, PADI2, PALMD, PAPOLA, PARM1, PARP1, PARP6, PARPBP, PCMT1, PCNA, PCSK1, PCYOX1L, PCYT2, PDCD10, PDE12, PDE8A, PDLIM4, PDSS1, PFKFB1, PGR, PGRMC2, PHB1, PHF10, PHLDA2, PHTF2, PIK3R6, PIP4P1, PIPOX, PITPNM1, PITRM1, PLA1A, PLEKHB2, PLK2, PLOD2, PLS3, PLXNA4, PMAIP1, PNPLA8, POLR2B, POM121, PPFIBP1, PRB3, PRCC, PRCP, PRKCI, PSAP, PSG5, PSMA1, PSMC6, PSMD11, PSMD8, PTGER4, PTN, PTPN22, PTPN5, PTPRK, PTX3, PURA, QDPR, QPCT, QTRT2, RAB13, RAB3B, RAB6A, RAB8B, RABEPK, RACK1, RAD21, RAD51AP1, RAD54B, RAN, RANBP6, RAP2A, RAPGEF4, RASA2, RBL2, RBM3, RBMS1, RBP1, RBX1, RCHY1, RCSD1, REEP1, REG3A, REX1BD, RFC1, RFC4, RFC5, RGCC, RHOT1, RIF1, RIMS2, RIN2, RIOK3, RIPOR2, RNASE1, RNASEH2A, RNF138, RNF14, RNF145, ROCK2, RPL11, RPL22, RPL22L1, RPL36A, RPS20, RPS21, RSPO2, RSRC2, RTP1, RTP4, RUFY3, RUVBL1, RYBP, SACM1L, SALL1, SAT1, SCN3A, SCNN1A, SEC23B, SEC31B, SEC63, SECISBP2L, SELENOH, SELENOM, SERPINF1, SFN, SFRP2, SFXN1, SHISA6, SIDT1, SIPA1, SIX1, SLC12A6, SLC16A3, SLC1A1, SLC25A39, SLC2A1, SLC2A5, SLC38A6, SLC45A4, SLC50A1, SLC6A6, SLC7A5, SLC7A8, SLCO4A1, SMAD7, SMARCA4, SMARCD3, SMURF2, SNCG, SOCS1, SOCS2, SOCS3, SOD1, SON, SOX3, SPACA4, SPATA6, SPATS2, SPN, SPRYD3, SQLE, SRGN, ST8SIA4, STEAP1, SUCNR1, SUGT1, SUN2, SUZ12, SYMPK, SYNRG, SYS1, TAC1, TAF13, TAGLN, TANK, TAOK2, TARDBP, TAX1BP1, TBC1D8, TBC1D9, TBX15, TBXA2R, TDRD7, TEKT5, TGFBR3, THAP11, THBD, THOC1, THY1, TLK1, TLR7, TM4SF1, TMCC2, TMCC3, TMED10, TMED3, TMEM117, TMEM238, TMEM33, TNFAIP6, TNFAIP8, TNFRSF9, TNFSF10, TNFSF13B, TNNC1, TNS1, TOMM34, TOP2A, TPH1, TPX2, TRAF3IP3, TRAF7, TRAIP, TRIM38, TRPC3, TSHR, TSPAN2, TSPAN9, TSPO, TTK, TUBA1A, TUBB, TUBB4A, TUBGCP3, TULP4, TXN, TXN2, TXNIP, TXNRD1, TYMS, U2AF1, UAP1L1, UBA52, UBE2C, UBE2Z, UBFD1, UBR5, UEVLD, UFD1, UPF3A, UQCR11, UQCRH, USP6, VAMP3, VARS1, VCAM1, VCP, VEGFD, VHL, VILL, VLDLR, VPREB1, VPS33A, WAC, WARS1, WASHC5, WBP1, WDR3, WSCD2, XPA, YBX3, ZBED2, ZBTB18, ZCCHC18, ZDHHC11, ZFP82, ZFYVE16, ZMAT3, ZMYM5, ZNF117, ZNF124, ZNF273, ZNF280D, ZNF292, ZNF397, ZNF451, ZNF506, ZNF711, ZXDC

Column: ADVS-8-2101458-s006.xlsx-S_Table_8_1_TCGA-Unnamed_154
Caption: Supporting Table 8.1  Click here for additional data file
Genes (755): AARS1, ABCA12, ABCC1, ABCC10, ABCC8, ABHD2, ACADL, ACAT1, ACYP2, ADA2, ADAM12, ADAMTS15, ADAMTS8, ADCY4, ADCY7, ADGRE2, ADK, ADM, ADRA1B, ADRA2B, ADSL, AGPAT2, AHCTF1, AKAP12, AKAP17A, AKR1A1, ALAS2, ALDH3A2, ALKBH1, ALOX12, ALOX5, AMD1, AMPD3, AMY1A, ANGPT2, ANGPTL2, ANGPTL4, ANKRD10, ANTXR1, AOPEP, AP1B1, APAF1, APBB1IP, APBB2, APOBEC3B, AQP8, AR, ARFGAP2, ARHGAP19, ARK2C, ARMCX4, ATP11A, ATP1B1, ATP5F1A, ATP5PF, ATP6V0E2, ATPAF1, AXIN2, AZI2, B3GNT5, B4GALT1, B9D2, BACE2, BCL11B, BHLHE23, BICDL1, BLVRB, BRS3, BTG3, BUB3, C4BPB, C6, C7, CAMK2A, CAMK2B, CAPG, CAPN2, CAPZA1, CARNMT1, CASP4, CASP6, CASP8AP2, CBLB, CBX4, CCDC50, CCDC71, CCDC71L, CCL16, CCL2, CCL4, CCN4, CCND1, CCNE1, CCNF, CCNJ, CCT2, CD14, CD151, CD177, CD1D, CD200, CD27, CD3D, CD47, CDC14A, CDC16, CDC25C, CDC42, CDC42EP1, CDC45, CDC7, CDH26, CDH4, CDK7, CDK8, CDKAL1, CDKN1B, CENPH, CENPM, CENPN, CEP68, CERK, CERS4, CFL1, CHCHD5, CHD1, CHDH, CHEK2, CHTOP, CITED1, CKLF, CMTM6, CNIH2, CNKSR1, CNOT2, CNTNAP1, COL3A1, COL4A1, COQ2, COX6B2, COX7A2L, COXFA4L2, COXFA4L3, CPAP, CRAT, CREB5, CRELD1, CRIM1, CROCC, CRTC1, CSDC2, CSH2, CTC1, CTDP1, CTRB1, CTSB, CTSE, CX3CL1, CXCL5, CXCL8, CXCR4, CYB5A, CYBRD1, CYP1B1, CYP4V2, CYP7B1, DARS1, DCAF6, DCP1A, DDIT4, DDX23, DEDD, DEK, DEPTOR, DHRS9, DIO2, DIRAS1, DKK1, DLK1, DLX1, DOK7, DPYSL3, DRC8, DSP, DYNLT2B, DYNLT4, E2F5, EAF2, ECHDC2, ECI2, ECSIT, EDN3, EGFR, EIF2B4, EIF3F, EMB, EMP1, EMP2, ENC1, ENTPD5, EP300, EPN1, ERCC3, ERICH6, ERMAP, ETNK2, ETV3, EVL, F13A1, F7, FA2H, FADD, FADS3, FAM117A, FAM168B, FAM185A, FBXL3, FBXO22, FERMT2, FFAR4, FGA, FGF1, FGFR1, FGG, FH, FKBP11, FKBP1A, FLOT2, FNDC3A, FNDC5, FOXA1, FOXA2, FOXB2, FOXD1, FOXF1, FPR2, FRMD5, FSHB, FURIN, FXYD1, FXYD3, FYB1, FZR1, G2E3, GABBR2, GABPB1, GADD45G, GAR1, GAREM1, GARRE1, GCLM, GDF15, GFUS, GGNBP2, GK, GLDC, GLIPR1, GLMN, GLO1, GLS, GNAL, GNG11, GOLGA8H, GOLT1B, GPA33, GPR12, GPR17, GPR37L1, GPSM3, GRB14, GRB2, GRK5, GSPT1, GSTO1, GSTT1, GTF2H4, GTF3C6, GUCA2A, GUCY1A2, GZMH, H2BC1, HACL2, HAS2, HBG1, HBZ, HCAR3, HEATR3, HEBP2, HES7, HEYL, HIKESHI, HIPK4, HMMR, HNRNPU, HOXD10, HP, HRAS, HRH4, HROB, HS3ST3A1, HSD11B2, HSF2, HTR1A, HTR2C, HTRA1, ICAM1, ICAM3, ID3, IFI44, IFITM2, IFNGR2, IGF2BP3, IKBKE, IL9R, IMPDH1, INF2, INSL5, IPCEF1, ISG20, ITGA2, ITGAX, ITM2B, ITPKA, JAZF1, JCAD, JUN, JUNB, KANK1, KCNC2, KCNJ1, KCNS2, KCTD12, KDR, KEAP1, KIF11, KIF18B, KIF5C, KLHL20, KLRC1, KRT17, KRT7, LARP6, LCMT2, LGALS13, LGALS3, LGALS8, LHX4, LIG3, LRATD2, LRP10, LRP8, LRRC25, LRRC63, LY96, LYZL6, LZTS1, MACO1, MAD2L2, MAFB, MAP1B, MAP2K2, MAP3K4, MAP6, MAPK3, MCAM, MCC, MCM10, MED10, MED12, MFAP3L, MFGE8, MFHAS1, MGP, MICAL2, MICALL1, MICALL2, MINDY1, MIS18BP1, MLX, MMD, MMP10, MMP14, MMP2, MND1, MORC2, MPDU1, MRPL18, MRPS10, MRTFA, MTMR14, MUC5B, MVP, MXD4, MYADM, MYBPC1, MYO10, MYRIP, NAGLU, NAT1, NCAPG, NDC80, NDUFB9, NDUFS7, NDUFS8, NENF, NEU1, NFASC, NFE2L2, NFIB, NFIX, NFKB2, NFKBIB, NGLY1, NID2, NINJ1, NIPBL, NIPSNAP2, NKX2-3, NLN, NME2, NMI, NMU, NOAZFP, NOC2L, NPM1, NPTXR, NREP, NRIP1, NRXN2, NT5C3A, NUFIP1, NUP160, OIP5, OLFM1, OPA1, OPLAH, OPTN, OR5L1, OR8D1, OSMR, OTUD3, OTULINL, OVOL2, OXCT1, P2RY10, P4HA2, PAIP1, PAQR7, PARPBP, PARVB, PASK, PAXIP1, PCK2, PCLAF, PCMT1, PCNA, PCOLCE2, PCSK1, PCSK5, PDCD2, PDE8B, PDGFC, PDZD11, PDZD2, PDZK1, PEDS1-UBE2V1, PEG10, PER2, PEX1, PFKFB3, PFKFB4, PGF, PGRMC2, PHB2, PHF21A, PHLPP1, PIGR, PIK3CD, PIM1, PITPNM1, PLAUR, PLCB4, PLCD4, PLCG1, PLCH1, PLD2, PLEK, PLEKHA3, PLEKHB2, PLK4, PLS1, PLS3, PLVAP, PMEPA1, PMFBP1, PNN, POLE, POLE2, POLE3, POLG, POSTN, PPARD, PPBP, PPIF, PPP1R15A, PPP1R2, PPP1R7, PPP2CA, PPP2R1A, PPP3R1, PPP4R3A, PREB, PRELP, PRKAA1, PRKCA, PRMT2IP, PRPF38A, PRSS23, PRXL2B, PSMC3IP, PSMD1, PSMD9, PSME4, PTGS2, PTP4A3, PTPN14, PTPRC, PTPRE, PURA, PXMP4, RAB34, RAB3D, RAB4A, RACGAP1, RALGAPA2, RANBP1, RANGAP1, RAP2B, RAPGEF6, RASSF8, RBIS, RBM14, RBM3, RBM8A, RBMS3, RCHY1, REG3G, RERG, RFC1, RFTN1, RFX5, RGS2, RGS4, RGS5, RHAG, RHOF, RNASE4, RND3, RNF111, RNF141, RNF213, RO60, RPA1, RPA3, RPL12, RPL18, RPL27A, RPL4, RPN1, RPP30, RPS18, RPS26, RPS29, RPS6KA2, RPS6KA6, RRM1, RSAD2, RSPO1, RSPO3, S100A4, S100B, S100P, S1PR3, SAE1, SCAMP2, SCAMP3, SCARA3, SCN1B, SCN3B, SCNN1B, SCRN1, SCRT1, SDHC, SEC14L2, SELENOP, SEMA5A, SEMA7A, SEMG2, SEPHS1, SERINC3, SERPINA5, SERPINB6, SERPINE1, SERTAD2, SF1, SF3A2, SFPQ, SGK1, SH2D2A, SH3BP4, SIGLEC9, SIRPA, SIX5, SKP1, SLC12A8, SLC16A5, SLC16A7, SLC18A1, SLC19A2, SLC1A2, SLC20A2, SLC25A15, SLC2A1, SLC2A2, SLC2A5, SLC44A4, SLC4A2, SLC5A12, SLC5A3, SLC6A2, SLC6A6, SLC7A5, SLX9, SMAD7, SMARCC1, SMC3, SMG5, SNRK, SOCS2, SOD3, SORCS3, SOWAHA, SPAG5, SPINT2, SPIRE1, SPTBN1, SRPX, SRSF1, STAT5A, STEAP1, STK11, STMN4, STOM, STRA6, STRBP, STX3, SULF1, SYNGR3, SYNJ1, SYNPO2L, TANK, TAPT1, TASL, TBC1D8B, TBL3, TCOF1, TDG, TET1, TFCP2, TFDP2, TGFBR1, TGM5, THBS2, TIGAR, TIMCC, TIMM21, TKFC, TLK1, TM4SF1, TM4SF20, TMEFF1, TMEM139, TMEM164, TMEM65, TMPO, TMSB10, TMX3, TNFAIP3, TNFRSF10B, TNNT1, TOP2A, TP53BP2, TPD52, TPI1, TPM1, TRABD, TRAF3IP3, TRAF4, TRAM2, TRIM21, TRIM45, TRIO, TRPC7, TSC22D1, TSPAN31, TSPAN4, TSPYL4, TTF2, TTK, TULP4, TXLNG, TXN, UAP1L1, UBA3, UBA52, UBE2E1, UBE2I, UBE2S, UBE2V2, UBXN8, UCHL1, UCP2, ULK3, UNC13D, USP12, USP6NL, VASH1, VDAC3, VEGFB, VPS13A, VWF, WASHC2C, WDR3, WDR43, WIPI1, WNT5A, WWOX, XPA, XRCC4, YBX3, ZBTB38, ZBTB7C, ZFAND5, ZHX2, ZMAT4, ZNF195, ZNF227, ZNF260, ZNF281, ZNF292, ZNF506, ZNF571, ZNF638, ZNF697, ZNRD2
